Paper: PMC8140158
Gene lists read by software from the paper's tables and supplementary files (Rummagene). Names were converted to human gene symbols, whatever the organism studied; row order is not kept.

Column: 41420_2021_484_MOESM1_ESM.docx-2-Gene
Caption: purchased from Genepharma (Shanghai, China). The sequences of siRNAs were listed in Supplementary Table **S2**  SUPPLEMENTAL MATERIAL
Genes (9): CCND1, CD44, GAPDH, GLI1, PTCH1, PTEN, SPOP, SUFU, TCF4
